Paper: PMC10618232
Gene lists read by software from the paper's tables and supplementary files (Rummagene). Names were converted to human gene symbols, whatever the organism studied; row order is not kept.

Column: 41398_2023_2621_MOESM1_ESM.docx-0-Gene
Caption: following analyses, several genes were selected from previous ASD studies (Table 2, Supplementary Table **1**)  Supplementary information
Genes (27): MMP12 PTBP2 NTM PINX1 SRPK2 PTPRE WNT3 BLK C8orf74 KCNN2 MACROD2 MITF KANSL1 KIZ MFHAS1 CRHR1 SOX7 MSRA XKR6 NKX2-2 NKX2-4 CIPC ERI1 MANBA XRN2 MAPT KMT2E

Column: 41398_2023_2621_MOESM1_ESM.docx-1-Gene
Caption: following analyses, several genes were selected from previous ASD studies (Table 2, Supplementary Table **1**)  Supplementary information
Genes (7): PTPRE MANBA MAPT WNT3 MMP12 CRHR1 KANSL1

Column: 41398_2023_Article_2621.nxml--Genes
Caption: was employed to carry out a gene expression heatmap. Those genes represented in Table **3**  Colocalization results for ASD genes yielding significance in at least one analysisCongruentrCRHR1KANSL1MANBAMAPTMMP12NKX2-2PTPRESRPK2WNT3
Genes (18): C8orf74 MACROD2 PINX1 KCNN2 MFHAS1 SOX7 CRHR1 MMP12 MITF BLK MANBA CIPC PTPRE NTM MSRA XKR6 ERI1 WNT3

Column: 41398_2023_Article_2621.nxml--Unnamed_0
Genes (9): KANSL1 CRHR1 MAPT NKX2-2 SRPK2 MANBA MMP12 WNT3 PTPRE
